Paper: PMC6602790 (part 7 of 8)
Gene lists read by software from the paper's tables and supplementary files (Rummagene). Names were converted to human gene symbols, whatever the organism studied; row order is not kept.

Column: pone.0218858.s017.xlsx-Overlap_CD123_CD141_CD19-Unnamed_2
Genes (1720): RANBP9 RUMY2 SDC4 KDM1B CCL4 SIPA1 MAP2K6 IL27RA FHIP2A TBC1D1 HYAL2 PTPRE AOC1 ANO6 LY96 ZNF791 ZNF180 AP4M1 CCR9 SLA2 LAG3 PLXND1 SLC25A46 CHEK1 OXSM ZNF692 ZNF430 AGFG2 KIAA0930 CNTLN ZNF584 HAPLN3 CTU2 NOM1 MAL MED18 POLD3 H1-5 ALOX5AP SASH3 BLOC1S5 BCAT1 DRC9 C16orf86 KLHL22 EEFSEC ASPHD2 PHF7 ZNF669 ASGR2 SELPLG SLC35D1 PUS3 MANBA SIGLEC10 RFXAP JAK3 SIGLEC1 PLAA CLN5 NAP1L5 ZNF408 GTPBP10 USPL1 ABHD3 CEP83 STIL TMLHE ARHGAP30 LDLRAD4 CYRIA OMA1 CDC7 ADAMDEC1 IL18 CTBS JDP2 RAB30 C1orf159 DCP1B ZNF623 FANCE ADAM28 VAV1 ARAP2 ZEB1 TOPBP1 CDKN3 BCL2A1 DNAJB14 RASGRP2 TVP23A SKA3 MGAT4A AURKA FAHD2B TPST2 E2F2 ZNF384 CLNK TRANK1 PIEZO1 ALG2 SELENOI TLR4 ADGRE2 ZKSCAN4 CLEC2D DDX19B MS4A7 NAPRT SPMIP4 PGM2 PSD4 STIM1 PAOX ACRBP PUS7 CDC25C CYSLTR1 RIDA DENND1B P2RY6 CYP2R1 LCK SH3BP5L PHLDA2 POFUT1 CD86 CEP44 NCF4 MCTP1 SLC25A15 LYL1 N4BP2 ACOX3 DENND1C EEIG2 TMEM106A YEATS2 RHEBL1 ELMO1 MCM9 TAGAP ENG GID4 ITGAL METTL18 LIMK1 GNG7 SCIMP FCER1A SHPRH TLK2 SLC35D4 ITPKB FGD2 SLC6A6 ITFG2 SPNS3 MYO9A GAB2 SLC2A6 TLR1 DMXL1 POLD4 PLXNC1 PARP2 IQGAP2 ATP13A3 CDC6 CIITA MTM1 ARHGAP11A RGS19 NBAS SNX20 CCNB1IP1 KCTD18 HDAC8 TRIM13 MASTL CD36 ANO10 ADCK2 CCNE1 ITGA5 NDC1 MTA1 MAN1C1 THEMIS2 CLEC2B CYP2S1 MYB SLC25A16 TRIB3 CCDC102A CABLES2 TNFSF10 BRCA2 SLC27A3 PTPN22 TMEM218 TYROBP ST8SIA4 MMP9 EVI2B HAUS6 H3C1 CEP72 GPALPP1 METTL15 CHST10 STRN ERV3-1 ZNF160 YTHDC2 WDR70 FCHO1 MPZL3 PDK3 MMP12 ZNF557 GPR183 GLCE CDT1 SNAI1 CCDC66 SMIM13 TONSL TRPM7 CSK PRR11 ADGRE5 CD300A NCAPH LRCH4 LIG1 RSAD2 FLI1 ADM ZNF319 TGFBR2 AVPI1 ARHGAP22 MS4A4A C5AR1 RBM45 ACTR1B SLC9A6 DUS2 CLEC11A NCAPG BANK1 IGSF6 ZNF691 ZBTB7B SEC14L1 PPP3R1 RUNX2 TRIM5 LETM1 CENPA SLC67A1 TNKS2 KCNK6 PPP2R2A CCL13 FCHSD1 C19orf38 RNF130 SERPINB9 PMP22 NAF1 STRIP1 GPR160 MBTPS2 IFNAR2 ASB7 FAM78A SLC7A6 IL4R GATB TRMT13 HVCN1 TMEM176B FECH PMS2 SLFN11 TENT4B CEP55 NOD1 STX11 CTNS PACRGL CDCA2 ZDHHC18 TMEM135 POMZP3 CD84 TANGO6 TOMM40L BATF3 SH2B2 RITA1 SLC25A20 ERAP1 TNFRSF4 RAD51AP1 ZNF101 MGRN1 TMEM186 LAMP3 CNR2 HMGXB4 MPEG1 PARP16 TMX3 MELK ADIPOR2 CCDC117 THBD RAB40C TCN2 IL21R APOBEC3D RINT1 PITPNM1 CCNE2 GPATCH4 STK10 INO80 INTS7 BLK FAR2 C21orf91 VPS13D KPNA4 KDM5D RAB38 BCL2L12 ENOX2 LILRB2 FAAP24 BTLA SLC9B2 CRLF3 GALM FAH PINX1 SEC23IP GPR157 FCN1 CSTF1 FES ANKRD26 FAM111B CD79B EZH2 IDNK HAVCR2 TNFSF12 NHLRC4 KCNN4 CALHM6 PRKACA GAS7 GPR65 ABRAXAS2 USP24 DOCK2 SLC25A37 SHCBP1 RECQL5 DNAJC5 TXNL4B TRIM38 PCK2 RNF214 DUSP4 ZNF181 PRKD3 MRM1 RASA2 HRH2 MIGA2 GLMP PIGB CILK1 SECTM1 HAUS5 RBM4 CD300C NAGPA SIRPA CCDC77 DLGAP5 CPNE2 CINP PEX14 MXD3 HBEGF MAN2A1 CCDC32 IL10RB ANPEP SERPINA1 SLC35F6 ZCCHC9 GBP4 MACF1 ANKRD49 KDM7A ZNF543 ZNF45 KIF2C NR4A3 PIK3R4 NEDD9 TMEM185B KIZ SLC9A7 FAN1 FANCG RACGAP1 ARMH1 CDCA5 FYRD1 MAP3K4 ZNF217 CD40 NOD2 MED13 GPD2 IRAK2 ZNF473 BLM SIGLEC7 GAPT SIGLEC9 CSF2RA LPCAT3 RRAGC KCTD6 HEATR3 GMIP CD58 SLC7A6OS TMED3 CCDC88B PKMYT1 NUF2 CAMK1 PPM1A GINS1 CALHM2 KIF4A MS4A6A C3AR1 CD101 ARL2BP CORO7 CD69 FGL2 ITPR1 UBE2T ADPRH ZNF544 CD1C ZNF44 IGHMBP2 PRMT9 SH3BP1 TMEM237 CPXM1 MRPS9 PIDD1 ZNF18 TRAF6 DESI1 CD38 HS3ST1 FUT7 TVP23B GRK3 SETD9 PAN2 GALNT3 CDC45 NCAPD3 EFL1 NOL8 RRP15 CLEC10A LY9 ACP5 CEP19 TSHZ1 STAC3 PDE8A FBXO27 PARPBP THNSL1 TMEM51 PDE4A HSD17B8 C19orf25 WDR26 ENPP4 THAP1 MOB1B ZFAT CFP PALD1 ERICH1 ITGB2 FNIP1 PI3 CD247 C6orf136 PMM2 ZNF100 NUP205 BANP EDRF1 ZNF646 ALG1 CENPN CLEC4A TXLNG CD274 SGO1 PRKCB ST3GAL6 BTN2A2 PLA2G2D PPP1R12C ABCD1 RFT1 DAPK1 RBM41 E2F5 CDK1 FANCD2 CHST12 TNFSF9 LMO2 SPN MON1A ERO1A XKR8 POLA1 METTL8 RAB27A ADAP2 METTL25 CHAMP1 SP110 SCARF1 TMEM79 ANKRD46 RNGTT SPP1 LRRC40 MRPL30 ZNF611 CBLB ANKZF1 EXOG TMEM41A TRDMT1 ATF7IP2 ELK4 MTF2 PRPF3 ZNF200 NEMP1 SORD NXPE3 DPP4 FMNL1 ABHD8 LYAR PDCD1LG2 TACC3 PKD2 CFD PIF1 GTF2A1 CCNB1 ACOT9 TOX2 ZNF212 FCER1G WDHD1 NTPCR GTF2H3 SERPINB8 CENPC CNTROB ARHGAP15 CD70 APAF1 LPXN LILRB1 SLC30A6 GTF2H2C UQCC6 GABARAP TIMM23B C2orf42 LRRC23 DONSON TRAPPC10 ANAPC1 CCHCR1 DSE SIRT5 TSLIG3C MAN1A2 CENPF UNC13D NDC80 SIDT2 ABCB7 CMTM3 C1GALT1 SMIM3 IFIT2 RAB39B CCR5 SEC24A ZNF280D CCR2 TRIM11 KIAA0040 ZNF786 NEK8 PHC3 CTNNAL1 SIT1 ANKRD40 RNASE1 HIVEP1 PRICKLE3 TTK RABGGTB TMEM177 ZDHHC6 PDZD8 GPR171 VSIR ENTPD1 CDCA3 VARS2 SUPT3H FAAP100 R3HCC1L ATP8A1 TBC1D10C PECAM1 ZFP62 SNAI3 URB2 RNF135 TBXAS1 SLA RGS14 LCP2 PSME4 GEMIN8 RYBP TM6SF1 TAF1D ERAP2 POFUT4 MAP3K8 PCLAF CHST7 ASTE1 ZNF649 CLSPN TLR2 CRTAM FAM185A UBIAD1 PDIK1L HLA-DOB KDM2B ITGB7 AIFM2 XRCC3 IL3RA SLC37A1 ZSCAN26 ATAD5 RPL39L TTLL11 VASH1 SLAMF8 FLT3 NEK2 SLC35A1 RANGRF VDR HYCC1 ZNF567 MCM5 PAQR8 SLFN12L ERI2 METRNL P2RY8 TMEM140 DHFR AIF1 MINDY1 SULF2 AURKB EGR2 PTCRA RNF2 ICAM3 CCL18 CHAC2 EFNA4 PTGS1 NKG7 TTC27 TLR10 TMEM187 GMEB2 GLMN ZNF480 PHF19 ATP10D SDSL GTPBP8 GPAT4 SLX9 TMEM214 FOXM1 TCL1A IL17RA ZNF302 TPCN1 SUV39H2 PRMT3 HHEX RGCC DPY19L4 CRIP1 FCGR3A HJURP ARMCX6 TEFM NBEAL2 PHACTR1 NFKBID TBC1D4 DAB2 HDDC3 PHACTR2 FCRLA GSTM1 MPPE1 MNDA CDC14A SH3TC1 DPEP2 STAT4 ASB6 TREML1 TRAT1 SLC2A8 ATM EAF2 THAP6 TMEM150A SLC29A3 CTSW SLC43A3 RAB31 ZNF846 GTSE1 PRIM2 SCAPER SLFN13 DZIP3 FANCF ADCY7 FCGR2A GPR84 ANAPC10 KATNAL1 MGAT2 TTI2 MARCHF9 DHRS3 TRIM25 RIPK2 CIP2A ADAM8 KIF20A SLC11A2 TMEM87B KRABD5 SP140L IGFLR1 H1-3 ORC6 PIK3R6 MAFB FOXN2 MRPS17 MAP7D3 SLC35C1 CENPE C12orf43 GPN2 CEACAM21 ACSL5 DCLRE1B RCC1 GPCPD1 NRP1 DLST DENND5B NUAK2 KIF18A VCPIP1 PIK3AP1 TASOR TMEM234 ZSCAN21 SEMA4B HMOX1 CLEC14A U2AF1L4 GPR107 KIF23 SACK1D CD48 PATL1 TROAP DOK2 CLEC4C NEK3 TCP11L1 KCNK13 SLC30A7 CD80 ABI3 CCDC127 PPP1R3D INTS2 PLA2G7 GPR153 STAP1 GALNT10 RNFT1 KCNMB1 CNNM3 PCED1B MCM10 GIMAP4 NAIF1 GNPDA2 ZNF586 FBXO5 H2AC7 PITPNC1 VMO1 MBTD1 OPA3 TAF15 SLC12A2 IL10RA C1QA NIBAN3 RBM15 SLC35B4 SAMD9L CSF2RB SLC35F2 JADE3 GLIPR1 SLC25A24 INPP5D S100A12 DOK1 PIGW ZMYM1 SLC27A4 SLCO2B1 NAXD PCBD2 CASP8 ZNF253 LTBP4 PGBD2 HAUS2 NCF2 PRDM1 SPI1 TMEM273 GLT1D1 GPSM3 GNGT2 EPB41L2 OGFOD3 GXYLT1 GEMIN4 KBTBD8 NKRF PILRA ZNF211 UMPS VAV3 SLC66A3 EED C9orf40 IL1B NCOA3 PYROXD1 RINL SAMTOR RELT CTDSP1 CNPY4 IL7R UBXN8 ALG6 KIF20B C1orf216 FPR3 COX19 LMNB1 MBNL3 CXCL8 SMAD7 PAG1 CLEC16A TRIP13 SLC35A3 ANKRD44 RNASE6 DTL EVI2A FDXACB1 CARD11 ELK3 SLC46A3 ZFC3H1 TPX2 CX3CR1 ZNF398 GCNT1 TARBP1 IRF4 BCL2L14 CARMIL2 ARHGAP25 FBP1 TMCO6 GALNS PPWD1 AMIGO2 MTFR2 MTNAP1 CCDC134 SPATA13 DAZAP1 LAT2 PPIP5K2 IKBKB OSGEPL1 LMF1 ITPR2 FTCDNL1 PCGF6 ZC3H18 ZNF550 MTMR10 SIDT1 PTPRO ENOX1 ACOT1 IRAG2 MZB1 FUOM HCK CCL3L1 TOR4A LST1 DDX59 NFATC1 USP13 IMPA2 EEF2KMT CEP162 XYLT2 CASP7 AKAP1 ACAP1 FBXO34 TREML2 MGME1 LZTR1 EMILIN2 CCDC71L DOCK8 DIAPH2 RNASET2 THUMPD2 ZMYND8 SMIM8 SLC12A9 INF2 SKAP2 ZNF837 CD300LF IL18BP C19orf47 P2RY14 HSH2D GLIPR2 ITGAX LPAR2 NVL DOP1B AP1M1 NCKAP1L ORC1 WAS SLC2A3 MRC2 SMG9 PIP5K1A SLC23A2 IMMP2L USF1 BORA RAD18 CEPT1 GTPBP2 PNPLA6 FAM220A TAF4B PLEKHM3 SLC7A7 AGTRAP SP4 PLEKHG2 EPS15L1 MAN2B1 BIN2 PROB1 PDSS1 NIPAL2 HACD4 TFEC HYAL3 SUV39H1 ABHD5 ADGRG5 SAMSN1 DEPDC1B CHST11 MICB FCMR PLEKHG1 CYP2U1 CDK19 E2F3 RAB11FIP4 CERS4 FAM135A DSCC1 GOLGA2 ZNF789 ZHX2 APOOL NEMP2 DEF6 MEGF9 CCNQ IRF9 CCDC69 SLC38A5 RNF113A PDLIM2 SIGLEC14 NAAA SLC5A6 EML2 MARVELD1 VWA5A IL1RN BID PUDP HEATR5B CCL4L2 ANKRD16 PPIL3 SPECC1 ZNF138 TRAPPC8 CLIC2 HIVEP3 FNDC10 ALCAM RELL2 RAP1GDS1 PIK3CG CLN6 SLC8B1 ADAT3 BTK CHTF18 MOCS3 UMAD1 HMSD TEDC2 GLB1 TENT5C CD200R1 TSC22D4 PUS1 CST7 GNB1L FAM50B PTPN7 TRPV2 SLC35D2 ZBTB14 L3HYPDH TBC1D9 GAL3ST4 AFG2B TNFRSF1B TTLL4 AMPD3 SPG7 AREG ATP7A DGAT2 ARHGAP24 C4orf33 MRC1 CDK6 CD37 MTA2 HMGCR MS4A1 WDSUB1 SGSH ZNF34 P2RY10 TTC12 IER3 ARL11 CCR7 CCR1 RND1 OXNAD1 DEPDC1 ZEB2 NFXL1 FERMT3 PECR DDX28 RASSF2 MILR1 CHPF2 DOK3 ARHGAP9 NABP2 C16orf54 INVS RIT1 CTPS2 INTS6 PLEKHO2 KIFC1 TASL COG3 CENPM TRAF3IP3 RIN3 LTBR UTP18 WARS2 CD163 LIMD1 BICD1 SCPEP1 KCTD12 MAP4K1 CD72 CD14 SMPD1 ZNF197 PLD4 TMIGD2 CLP1 CD55 NDUFAF7 IFT46 USE1 AREL1 SLC25A45 PLK4 CD2 JADE1 ENTPD7 PIMREG PHTF2 MCM2 PANK4 DGKQ ASL SAAL1 ZFYVE1 OIP5 UBTD1 MCUB TNF QPCTL RBM4B G0S2 KYNU MTERF1 ACSS2 ZNF689 UST DENND11 KIF15 LILRA4 SLC61A1 USP30 RAB33A CXCR3 PLAU IL16 RASA3 SRGAP2 FIGNL1 COX10 CMSS1 MYO1F FOLR2 AEN TSPYL2 ACAD10 KMO CENPQ C9orf72 C18orf21 GLA SKA1 HCST RNPC3 ABCA7 FGD3 SLFN12 PCTP MBP GALC IL4I1 PIGC TBCCD1 TMEM63A ATAD2 TIMD4 GGTA1 CYP4V2 BUD13 DERL3 FANCA DHX37 SSH2 SEC61A2 TAPBPL POLR3F RAB7B TTF2 PPP1R15B MED9 ANGEL1 FAAH TNFRSF17 HES4 CCDC61 VAMP1 AHCYL2 SOAT1 CDC25A AFF3 GPR132 RIPOR1 NHLRC3 MR1 BMF C1orf162 MEAK7 PLBD1 CA2 OAF EXO5 CXCL2 CCNT1 CCL17 ZNF287 FAM76B S100B PUSL1 CMTM1 NDUFAF5 H3C2 APBB1IP ENPP2 CTSZ NR4A2 BRI3BP BORCS5 HLX CDCA8 CPAP TSPAN2 PTPRC OCEL1 SPSB2 PBK TADA2A PIK3R5 BAG2 PLK3 CCNA2 ZNF350 RBL1 APOL3 PDCD1 FHIP2B ZSCAN16 DISP1 PADI4 FHL3 LAIR1 ZNF93 ITPRIPL1 PDE6G TLNRD1 SLC4A7 HMMR TACO1 ANTXR2 GNA15 TMEM161A TRMT11 CKAP2L GEMIN6 PLCG2 INTS13 TTC21B TMEM243 ARHGAP10 ERCC8 PIGK APOC1 CISH GK CCNF DTX4 MICA GFRA2 CCDC14 ZMPSTE24 SNX22 LIPT1 SPC25 DCAF17 GTSF1 GORAB EEPD1 DTX2 HOXB2 ZNF526 ADAM9 EBI3 JAML RBM19 LPCAT4 SFR1 XPR1 SAMD9 ENTPD4 TRIM62 ADA2 BRD8 TMEM201 ABHD15 SNX25 TESK2 ALKBH1 CMTR2 ELF4 PTAFR ALKBH3 TOE1 DOCK11 GIMAP7 PSTPIP1 A2M SPTLC2 TP53I13 COXFA4L3 SUPT6H P2RX1 LPAR5 PIGN LGALS2 TGFB1 FGR COQ3 DIP2A ATF1 DOLK TMEM18 FBXO38 CD207 SHMT2 CENPK OSM DHX58 TPCN2 SLC39A11 HENMT1 RCE1 LRRC8C ICAM2 SLC15A3 JADE2 CCRL2 CSF1R LRRK2 RP2 EVL NUDT8 TRAF1 METTL4 TSEN2 SLC67A2 TTC13 PTER RAD54L FEM1C RNASEL ZFAND1 ATAD3B AOAH PLAGL2 PTPRJ RASAL3 PTRH2 NOL10 CCDC18 SIPA1L3 JAK2 ST3GAL1 CD180 ZNF366 ZMYM3 AIM2 LRP8 TADA1 WBP1L TXNDC16 ZNF675 SLC10A7 TBC1D22B BUB1B TNFRSF9 GZMB IFT54 ARHGEF2 SGPP1 RALGAPA1 UIMC1 TTC38 ZFY TIPE2 FPR1 EMSY POLD1 HAAO MOB3C PIGV LILRB4 OTULINL DBR1 PNOC BIRC5 ATP2A3 IGF2R VMAC UNC93B1 SLAMF7 SLC39A4 AKNA HARBI1 RRP8 UBALD2 H2AC20 PCYOX1L MAP3K11 RCSD1 ACADSB ZC3H12A DTD2 TRMT10A GEM TREM2 MYO18A MFSD8 SP140 NINJ2 DOCK10 BTN3A3 RASGRP3 SLCO4A1 MDFIC PLPP1 ZNF714 DNASE1L3 SELL MICALL1 TAF5 CDCA7 TLR7 HSPA6 RILPL2 C1QB LRRC25 CD209 CGAS WDR4 MRRF ANKLE1 ABCC4 ZFYVE27 RAB20 ESS2 SSH1 GHRL MUTYH HTATIP2 PM20D2 PRPF39 TOR1B TNFRSF10A TNFAIP8 UTY FIRRM EPC1 ACER3 PARVG GSTCD ZNF142 ZNF43 NAT1 MED14 PNP CAMKMT ESAM KLHL18 OASL PLAUR STEEP1 BATF C1QC NFATC2 ST3GAL4 RHOH ZNF768 OSCAR HCLS1 DICER1 CES2 ZNF561 CEP192 MDN1 ZNF718 PLCB2 CORO1A PPM1F CAD PRMT2IP MARCHF3 CYBB CSF3R SUSD3 ZCCHC4 TNFSF13 GPATCH3 SCARB1 SLC25A43 MTFMT SH2D1A MYO1G CDC23 IKZF1 DPYD NFKBIZ IL12B CD7 LBH SIRPG SLC25A14 TCIRG1 USP37 F13A1 GTF2E1 CCL3 SPAG5 TRMU GLI4 ZDHHC13 CDCA7L GALNT6 FBXL6 CDKN2C LAMP5 TAP2 CXCL13 ZNF708 CYTH4 BLOC1S3 STYX PTPN18 SEMA7A BUB1 TUT7 LRRK1 DCAF15 ZNF772 WDR76 STRADB TGFBRAP1 TMEM156 METTL2A ZNF524 KLHL6 GIMAP2 DBT ASF1B RMI1 CAPN10 RFWD3 ATP6V0A2 CASP1 RAB24 P2RX4 ARID3A S1PR4 MFSD2A EDEM3 RHBDF2 BCAR3 CCNB2 ZCCHC24 SGO2 CEP152 POLR1E METTL13 SLC7A5 WDR7 ELL ADCY3 INPP5B SMG8 POU2F2 ATP9B PLCL2 RBM28 TNRC6A DIAPH1 RNASE2 SYVN1 ERN1 LTA ARL13B MCOLN2 LY86 RIC1 RHEX RARA RRS1 ZNF143 CEP128 GNB4 SLC38A9 TMEM42 SP2 CYB561D1 ASRGL1 GPR18 ZDHHC20 MTIF2 ESCO2 ERCC5 IDUA LFNG SLC25A19 PLVAP PPT2 NLRC5 CD79A COL9A2 MTHFSD

Column: pone.0218858.s017.xlsx-Overlap_mTEC_CD141-Table_S3_11_List_of_expressed_genes_FPKM_1_overlapping_in_the_mTECs_and_the_CD141_cells_n_101; pone.0218858.s017.xlsx-Overlap_mTEC_CD141-Unnamed_2
Genes (89): SOBP AMT CPE CAMSAP2 ZNF629 ABCA3 DNAAF9 ZBTB5 NRIP3 PAK3 ACP6 DHRS11 RHOV MYOG FCSK ASAP2 CKM DST PCBP4 ZNF205 TNFRSF12A TBC1D12 EBF4 TSPAN6 FMC1 FAM114A1 KRT18 CRIP3 APOBEC2 ERRFI1 CLDN7 CDH2 TRNP1 ZDHHC1 PLEKHA5 RGS12 MYLK IRGQ CSKMT HSD3B7 TPPP3 TUFT1 RPH3AL HEATR5A MYL5 FGGY GNAO1 TNNT1 LYSMD4 UQCC5 NBPF1 ZNF33B SGSM2 PPIC PAQR3 CXCL11 FAM3B MYL11 BMERB1 FRMD4A ACTC1 GFOD1 NDST1 SNX12 GGCX ETV7 ANKRD65 KRT14 IGFBP5 TUBB2B NFIC KHDRBS3 TTC8 PLEK2 ZNF696 SPATA6 KIT TK2 ULK2 ZNF75D SNX7 FSD1L MATCAP1 SVIL FAM20C PKP2 TNS3 EDARADD FBXL20

Column: pone.0218858.s017.xlsx-Overlap_mTEC_CD141_CD19-Table_S3_12_List_of_expressed_genes_FPKM_1_overlapping_in_the_mTECs_the_CD141_cells_and_the_CD19_cells_n_146
Genes (125): WDR59 NT5C3B SPAG1 INPP1 EYA3 ZNF429 MOB3B FZD1 TRIM23 PRKCZ EIF4E3 AFMID CAB39L GSDME MIB1 PLPP3 CTSF RRAD SPACA9 HROB DMWD TARS3 TUBE1 KLHL15 NLRP1 SESTD1 HABP4 GTF3C4 FHL2 MACROD1 NT5DC2 CIBAR1 FADS3 CDC42EP4 ZNF626 EFNB2 TECPR1 MYOM2 MEST SLC25A10 NLN RCCD1 SNTB2 FABP3 CYP27A1 BTBD7 FAM8A1 E2F8 MNS1 PER2 ZNF367 L2HGDH LRRC20 ANKRD33B VPS53 CDKN2A PXYLP1 SELENOM RAVER2 RAB3IP ECHDC2 EVI5 UQCRHL AMMECR1 AAMDC CEP70 LRRC8B ARHGAP12 NAPEPLD GCSH MMAB SFXN2 ZNF37A CFAP68 FAIM ZC2HC1A NEURL1 CABLES1 H4C8 ZC3HAV1L C1orf115 SYNGR3 STK35 FAM219B MCRIP2 ATXN1 TLCD3A WWC3 KLF5 PATJ ZSCAN9 ZNF677 TSGA10 COL6A1 LCOR LTF C17orf100 BHLHE41 MROH1 HSPA2 SUOX EMC10 FILIP1L TNFAIP6 BPHL KBTBD6 NNAT GDAP1 SLC37A4 KPNA5 HDGFL3 CCDC74A HDAC11 EFCAB11 EZH1 PTAR1 PODXL2 CEP76 B4GALT2 KMT5C POLR3B RYK POLL PLCD1 MAGI3

Column: pone.0218858.s017.xlsx-Overlap_mTEC_CD141_CD19-Unnamed_2
Genes (124): RCCD1 HROB NAPEPLD LRRC20 LTF NLN ATXN1 PATJ CEP76 HSPA2 SLC25A10 FILIP1L EIF4E3 GSDME HDGFL3 ZSCAN9 ZC2HC1A MNS1 CAB39L TUBE1 MOB3B NT5C3B ARHGAP12 FAM8A1 TLCD3A SESTD1 C1orf115 MYOM2 CABLES1 MROH1 VPS53 PRKCZ EZH1 ZNF367 E2F8 DMWD FHL2 NEURL1 LRRC8B POLL H4C8 BTBD7 CTSF NNAT MEST AAMDC GTF3C4 SELENOM TARS3 PODXL2 FADS3 HDAC11 STK35 EVI5 RAB3IP ZC3HAV1L PXYLP1 MAGI3 CDC42EP4 RRAD CIBAR1 MCRIP2 WDR59 COL6A1 ZNF626 SFXN2 LCOR TECPR1 PLCD1 FZD1 GDAP1 KLHL15 HABP4 NT5DC2 MACROD1 MIB1 AMMECR1 ZNF37A SNTB2 B4GALT2 KPNA5 TRIM23 CEP70 TNFAIP6 KMT5C SPACA9 MMAB GCSH FABP3 CDKN2A INPP1 BPHL PTAR1 RYK SUOX EMC10 SPAG1 CYP27A1 ZNF429 PLPP3 ANKRD33B POLR3B PER2 TSGA10 BHLHE41 WWC3 AFMID SYNGR3 FAIM CFAP68 EFCAB11 CCDC74A SLC37A4 KLF5 EYA3 NLRP1 EFNB2 ECHDC2 RAVER2 UQCRHL FAM219B ZNF677 KBTBD6 L2HGDH

Column: pone.0218858.s017.xlsx-Overlap_mTEC_CD123_CD19-Table_S3_13_List_of_expressed_genes_FPKM_1_overlapping_in_the_mTECs_the_CD123_cells_and_the_CD19_cells_n_250
Genes (219): SLC68A1 DDIT3 CCDC138 PIAS2 TNRC6C MSC SMURF2 MYO1B FKRP KRT1 CD24 TTBK2 TNKS MIER3 TTLL5 CBY1 PC SGCB EXOC8 NAA16 STAMBPL1 GFOD2 RAB11FIP3 ATP8B2 RHOBTB2 ZDHHC9 MYH10 ZNF552 CTC1 ZNF41 PPFIBP1 LIN7B DHCR7 OSBPL1A TP53BP1 PLCG1 A4GALT ETV5 FHL1 PCDHGC3 CEP290 KRT6A GBP3 COL6A2 PLA2G6 ZNF653 EARS2 ADNP2 SFMBT2 FAM227B GATA3 SH3BGR PHC1 ACTA2 TMEM94 CCDC88C VASH2 BRF2 GXYLT2 DACH1 TMEM182 S100A14 CCR10 SFN SNAPC4 ANKRD28 CTF1 DSTYK GLCCI1 ARL6 GOLM1 KANSL1 PHF12 GNG8 ZNF320 MAML1 FRS2 EFHC1 SPICE1 SEPSECS ABHD4 KRTDAP HS2ST1 ZNF254 TUT4 CYP1B1 COL1A1 PRKAR1B CHI3L1 NR2C2 FANCC TBC1D19 SETBP1 DCUN1D2 GGT1 WASF1 ZBED2 UHRF2 BRAF BRPF3 ZNF25 DNAJC16 SMG1 CRABP2 PKIA CKAP4 BMAL2 DENND4C SNX16 LDLRAP1 LRP12 JMY ANKH ZBTB21 OLFML2B CORO2A LYPD3 ATP6V0A1 RETREG1 SESN1 DCLRE1A MLLT6 CDK5R1 CA8 KIF13B DDHD1 ENKD1 DNMT3A PFKM PCBP3 UTP25 ZKSCAN5 TNFRSF10D ITGAM ADPRM HLCS ZNF324 DAG1 RASGRP1 TWNK WDTC1 TCTN1 ZNF484 ARID2 ERO1B CD1D SETD4 SERINC2 RLIG1 RAB3D CD3G AACS ZNF26 P4HA2 MZF1 TAF1 SYNGR1 ZNF256 CRIP2 TRIB2 DYRK3 LMBRD2 NR2C1 TMEM143 FAM241B CUL7 C2CD3 UVSSA BRD3OS ZNF764 FAM174B MDM4 LOC102724428 PCNX3 GBP2 HMGN5 UCHL1 PARVB RRAGD LENG8 THTPA FOXK1 BBS2 SDC1 ATOSA BBS4 GFI1 RELCH TRIM37 ATRN FHIT SPRR1B APOL6 CLDN4 SPTBN1 MOV10 MTA3 RGL1 WWP1 CNR1 ZDHHC8 MDC1 PROSER2 SMPDL3A PGM2L1 PSMC3IP SFI1 SORL1 NPL GINS3 FCER2 CEP57L1 ATN1 ACHE KHDRBS2 SPDYE3 PTK7 RAB3IL1 RTL6

Column: pone.0218858.s017.xlsx-Overlap_mTEC_CD123_CD19-Unnamed_2
Genes (219): DCLRE1A CEP57L1 UHRF2 LRP12 SMPDL3A SORL1 TUT4 UVSSA LYPD3 SEPSECS GLCCI1 KRTDAP DNAJC16 MLLT6 PLCG1 WWP1 HLCS PHC1 SETBP1 SPDYE3 MIER3 CDK5R1 DDIT3 OLFML2B TRIM37 SPRR1B BRF2 TTLL5 DDHD1 NR2C1 MYH10 CD24 GFOD2 CORO2A ZNF26 BRPF3 ZNF484 CTC1 FRS2 RAB3D MOV10 PROSER2 WASF1 BMAL2 THTPA MTA3 ADNP2 KHDRBS2 FANCC MYO1B RLIG1 ACHE ZNF25 PFKM TP53BP1 MSC KRT6A SFMBT2 PSMC3IP GGT1 ZNF764 LOC102724428 SGCB GINS3 GATA3 KRT1 SFI1 JMY SESN1 TMEM182 SFN CCDC138 ZNF324 RAB11FIP3 LENG8 ERO1B SMURF2 SMG1 GBP2 PGM2L1 CBY1 TRIB2 ARL6 SYNGR1 ENKD1 BRD3OS CEP290 PIAS2 UCHL1 DHCR7 TNRC6C LIN7B WDTC1 NPL ABHD4 FHIT FKRP PTK7 FAM174B ZDHHC9 KIF13B PCDHGC3 PC TBC1D19 HMGN5 RAB3IL1 ZDHHC8 CUL7 MDM4 C2CD3 SPTBN1 SERINC2 TNFRSF10D ZKSCAN5 DENND4C NR2C2 CD1D GNG8 SLC68A1 P4HA2 DNMT3A S100A14 COL1A1 RTL6 CLDN4 DYRK3 ANKH TNKS CKAP4 ATN1 CRABP2 RRAGD TMEM143 GFI1 PLA2G6 STAMBPL1 PARVB MZF1 NAA16 DCUN1D2 LMBRD2 ZNF552 ATRN AACS DACH1 FOXK1 HS2ST1 CYP1B1 COL6A2 ANKRD28 ZBED2 CA8 LDLRAP1 APOL6 SDC1 TAF1 BBS4 RETREG1 CHI3L1 RASGRP1 SNX16 ZBTB21 PPFIBP1 UTP25 PRKAR1B ATOSA SETD4 ZNF254 EARS2 CRIP2 CTF1 CCDC88C CCR10 SH3BGR PCBP3 ADPRM TMEM94 DAG1 PCNX3 CD3G SNAPC4 TCTN1 FCER2 RHOBTB2 GOLM1 A4GALT ZNF653 ETV5 ARID2 ZNF41 ATP8B2 ZNF256 ATP6V0A1 EFHC1 PHF12 PKIA TTBK2 BRAF GXYLT2 ZNF320 EXOC8 OSBPL1A BBS2 RGL1 VASH2 MDC1 FAM241B FHL1 SLC35E2B FAM227B GBP3 RELCH SPICE1 ACTA2 MAML1 ITGAM CNR1 DSTYK KANSL1

Column: pone.0218858.s017.xlsx-Overlap_CD123_CD19-Table_S3_14_List_of_expressed_genes_FPKM_1_overlapping_in_the_CD123_cells_and_the_CD19_cells_n_440
Genes (271): SELENOP CEP97 IL2RB THADA CUL9 EPM2A INKA1 RALGPS2 CDADC1 MTHFD2L HEMK1 SLC37A2 CCDC152 ANKRD36 APOD FAM177B SPINK5 ZNF784 H2AC8 VILL CLDN1 C14orf93 ZCWPW1 ZNF276 BICRAL RECK PLS1 MGAT5 TCEANC TDRD3 S1PR1 CENPB GRAMD1B GIMAP1 ZNF202 MLH3 CLEC17A NOTCH3 ZNF85 IL12RB1 ZC4H2 ZNF680 NTNG1 KICS2 MAPKAPK2 GPR174 RAMP2 RNF125 RAG2 ZNF182 ALKBH8 CYS1 ARHGAP35 FMO4 NLRP2 ZNF490 FEZ2 IKZF3 PCSK7 DDX31 TENT4A FCAR TRAPPC14 BHLHA15 ZAP70 VSIG10L HIRA ERVK3-1 RIPK3 TAF1A LLGL2 CNPY2 ERCC4 SLC12A6 PHF1 OGG1 IGLL1 CETP MERTK SLC16A13 MME SH2D2A ZKSCAN3 SMYD4 SNX18 LIN54 HNMT ZNF551 DHFR2 TCEANC2 PPFIBP2 NIPSNAP3B ZC3H4 GIMAP6 CCDC163 MAPDA CD19 TMEM44 SLAMF6 CPNE5 ADRB2 METTL22 PRAG1 ST3GAL3 TTC24 PABIR3 TESPA1 CD28 STXBP5 ZNF83 AKR1C3 HPSE SLC19A1 ARHGAP19 ESR2 SPR PSORS1C2 EPG5 PCNX1 TIGD6 CENATAC ZNF493 CASP10 KLHL26 GOLGA1 TET1 ZNF165 TNFRSF13B ZNF616 B3GNT9 IFNLR1 DHRS9 TRMT44 SMURF1 GBP5 BBS7 DBF4B CHML DUSP28 RANBP3 USP9Y EHD3 PLAGL1 THEMIS TAF1C UTP20 DDX60L TNFRSF13C CROT ZNF529 BRCA1 SKAP1 VSIG4 FCRL3 PARP15 ERCC6L INO80D BIVM ZNF582 COBLL1 LRIG2 ACBD4 RASSF3 PTGIR RTP4 SIGLEC12 UAP1L1 MIEF2 CYBRD1 SPATA24 GALNT14 PKN3 GABPB2 KRT79 SCML2 LYPD2 ZNF761 MED26 LAX1 GJB2 VPREB3 BST1 IL27 MS4A14 EAF1 MAN2A2 RAD52 PLA2G4C TMEM86A PELI2 ZNF354B RPTOR MEI1 ZNF575 HK3 N4BP3 SERPINB3 AP4E1 C5orf34 SEMA4D OXER1 ARPP21 TMEM154 OSBPL7 CD6 MOXD1 ANXA2R ACY3 AICDA PORCN DENND3 SLAMF1 ZDHHC14 HHAT IL1R2 IGLL5 TNFSF8 CDA ZNF460 UGT2B17 P2RX7 KCNK12 SLC43A1 PRKCQ SPAG4 PRF1 DNAJC25 TBCEL NPTX1 PDE3B DDX39B FKBP11 RFLNB GPR34 POU2AF1 LRRC37A2 CDAN1 RAB37 MKNK1 RAD9A POLE SLC9A8 ATXN7 CAMK4 PRRT3 GEN1 DHX57 TMEM37 ARSK INTS6L SFMBT1 ADTRP ZNF266 TMEM39B DTWD2 CSGALNACT1 CD27 CD22 HIVEP2 NCR3 NQO1 RTTN TNFRSF11B TNFSF4 ELMOD3 KATNIP MAPK8IP3 ASPRV1 RAD51D ULK1 VNN2

Column: pone.0218858.s017.xlsx-Overlap_CD123_CD19-Unnamed_2
Genes (271): CYS1 SLAMF1 TNFRSF13C EPM2A MEI1 ARSK AKR1C3 ZNF83 THEMIS MIEF2 HNMT USP9Y SKAP1 CENPB SLC43A1 LLGL2 BHLHA15 PCNX1 NOTCH3 VILL CAMK4 RANBP3 UGT2B17 BIVM GIMAP1 ZNF490 UAP1L1 SLC19A1 MKNK1 C5orf34 ARHGAP19 ELMOD3 SLC37A2 SERPINB3 SNX18 CLDN1 ASPRV1 NQO1 GABPB2 PARP15 RAG2 SCML2 IFNLR1 B3GNT9 GPR174 IGLL1 INKA1 ADTRP SMYD4 RALGPS2 LRRC37A2 VPREB3 PKN3 C14orf93 GALNT14 INO80D PPFIBP2 ADRB2 COBLL1 TENT4A FEZ2 OSBPL7 DHRS9 ERCC6L MAPDA FCAR DDX31 GIMAP6 RTP4 PDE3B DNAJC25 H2AC8 NCR3 MME GPR34 CLEC17A IL12RB1 SELENOP PLS1 ZDHHC14 RPTOR APOD TMEM86A MAPK8IP3 MOXD1 CASP10 CEP97 CENATAC BBS7 CETP TDRD3 S1PR1 HHAT TAF1A NLRP2 ZNF680 MTHFD2L CNPY2 CCDC163 MERTK PLA2G4C GJB2 EPG5 TCEANC RAMP2 SEMA4D ZNF551 STXBP5 CD6 BST1 CD28 LIN54 KICS2 ZAP70 MAPKAPK2 RAD51D LYPD2 TRMT44 ZNF493 TTC24 ZC4H2 CD27 TMEM44 HPSE TBCEL CROT THADA RTTN TIGD6 VSIG4 IL27 PRAG1 VSIG10L NPTX1 CDA TCEANC2 ZNF354B TMEM154 MAN2A2 ZNF784 PRF1 ZNF266 N4BP3 RIPK3 TMEM39B KCNK12 VNN2 ANKRD36 CPNE5 ERCC4 LAX1 GRAMD1B GEN1 ARPP21 ZC3H4 DTWD2 EAF1 CDAN1 DUSP28 CYBRD1 ZNF182 DDX60L TMEM37 BICRAL MGAT5 PABIR3 INTS6L POLE HIRA CUL9 P2RX7 MLH3 TNFSF4 RAD52 CDADC1 HK3 NTNG1 ACBD4 ZNF582 UTP20 MS4A14 SPAG4 IL1R2 ATXN7 KRT79 CD19 SPINK5 NIPSNAP3B SFMBT1 RECK ZNF202 FCRL3 EHD3 PLAGL1 IGLL5 POU2AF1 ALKBH8 ULK1 SMURF1 SLC9A8 TAF1C ZNF276 ZKSCAN3 ZNF616 HIVEP2 BRCA1 IL2RB PRKCQ ESR2 SPATA24 TNFRSF13B PSORS1C2 TESPA1 CHML SH2D2A KLHL26 ZNF575 DDX39B TNFRSF11B RAB37 CSGALNACT1 TNFSF8 SPR DHFR2 AICDA RFLNB OXER1 AP4E1 ANXA2R RNF125 DHX57 RASSF3 RAD9A SLC12A6 GBP5 ARHGAP35 FMO4 ZNF529 FKBP11 DBF4B PRRT3 ACY3 CCDC152 ZNF761 IKZF3 OGG1 ZNF85 TET1 PCSK7 ZNF460 PORCN ST3GAL3 LRIG2 KATNIP SLC16A13 GOLGA1 DENND3 PHF1 MED26 CD22 SIGLEC12 SLAMF6 PTGIR METTL22 TRAPPC14 PELI2 FAM177B HEMK1 ZCWPW1 PMS2 ZNF165

Column: pone.0218858.s017.xlsx-Overlap_mTEC_CD19-Table_S3_15_List_of_expressed_genes_FPKM_1_overlapping_in_the_mTECs_and_the_CD19_cells_n_269
Genes (223): STOX1 ZNF304 PRR5 LARGE2 MTSS1 ZNF432 ZNF219 TP63 TMOD1 HIC2 VPS37B RIMKLB RNF227 TMEM106B ZNF322 SBK1 C3orf18 IFT140 SPECC1L CABIN1 PDK1 TTC23 SLC37A3 IFT122 CHAC1 KLF12 AFAP1L2 FGFR1 SERPINE2 SENP3 WHRN GKAP1 COQ10A COL19A1 ZSCAN2 FSD1 JPH4 CHRNA3 HEY1 TRIM59 CCDC93 MTARC2 AP4S1 LRRC75B KREMEN2 PPP1R16A STRN3 GGT7 NECAB1 BCL9 SLC26A11 SMAD1 MFAP4 POFUT2 DOK4 UBE2QL1 PARD3 FAAH2 ZSCAN30 PITPNM2 FJX1 ENOSF1 ATXN7L2 RALGAPA2 MAPK3 WLS PGLYRP4 SPIC ZNF738 CD8B2 FBLN5 APBA2 MECP2 KIF24 HES1 LRRN1 FZD6 WFS1 CFL2 PEX1 ATP11A TMEM63B TIGD1 LRRC37B LINGO3 SNAP25 LMO7 FAM229B ENC1 RASSF6 FOXO3B ZNF383 IFT88 RTL10 SOX18 DLL1 EPB41L4B TRO FAM161A JAM3 MST1R PTPRN2 SARDH DYRK1A C20orf96 TRIM16 ZNF577 L1CAM GNG4 DTX3 IRAK1BP1 ITGA6 ACAP3 ZNF251 YES1 FAM89A STAG3 ABTB3 SYNE2 HDAC4 TNPO2 TEX9 RARG PANK1 PSMB11 FAM219A NINL ZNF827 GPSM1 RUFY2 SPAG16 PALS2 FBXO2 IRS2 ESPL1 SEPTIN8 ADGRG1 RHOBTB3 SPRY1 SNTB1 CACFD1 THRA TMEM38A KHDC4 FBXO32 SYNE1 PLEKHF1 DYNLT2B NSG1 IGSF3 NLGN4Y ZNF507 IFT38 IFT81 IL7 C8orf88 MANEAL STMN3 ACKR3 ZNF501 ENO2 SLC38A6 SLC25A42 TC2N PALLD SCRIB TMEM200A ARHGEF10 TP53INP2 EBF1 MYEF2 MAP9 GSTA4 ITGAV ZNF268 ZNF821 FDXR TUBB4A ADARB1 BAIAP2L1 UMODL1 MACROD2 STXBP1 OR2I1 GPRIN1 THY1 SGPP2 EPC2 LRRC51 BICDL1 DDX11 ZNF74 TSPAN5 ZNF609 PLEKHB1 ZNF595 PEX11G HPGD CLIP3 ADAMTSL2 TM9SF1 MAPK13 ZNF461 ZNF568 STK33 AMIGO1 FAM171A1 CCDC34 FOXO4 MAST4 ENTPD5 PPP1R26 C15orf40 SHF ZNF512B RNFT2 GTF2IRD2B CDK14 ZNF773 EHD2 TLE2 ALDH3B2 PIGA

Column: pone.0218858.s017.xlsx-Overlap_mTEC_CD19-Unnamed_2
Genes (218): BAIAP2L1 SCRIB IRS2 IGSF3 LRRC37B TTC23 PARD3 ZNF74 TMEM200A EPB41L4B RTL10 CLIP3 ZNF383 SLC26A11 ADGRG1 STK33 TMEM63B PALLD ZNF304 SPIC ITGA6 ACKR3 RUFY2 PTPRN2 RALGAPA2 FBLN5 IFT88 KREMEN2 GTF2IRD2B POFUT2 GNG4 ZNF268 MAP9 ATP11A ARHGEF10 MECP2 TRO UMODL1 STMN3 ZNF251 FBXO2 AFAP1L2 PPP1R26 VPS37B FZD6 C8orf88 NINL TIGD1 COL19A1 MFAP4 TSPAN5 STOX1 TP53INP2 ENOSF1 STAG3 SHF ZNF461 STXBP1 NSG1 CFL2 ENC1 C20orf96 THY1 PEX11G ATXN7L2 CABIN1 SNAP25 ZSCAN2 DYNLT2B FDXR PLEKHB1 AP4S1 TC2N TMOD1 BICDL1 MACROD2 SLC25A42 ZNF219 ZNF501 HEY1 SGPP2 PEX1 IFT81 C3orf18 MTARC2 FAM171A1 RHOBTB3 MST1R GPRIN1 KHDC4 JPH4 GGT7 THRA SPRY1 TM9SF1 SYNE1 IRAK1BP1 PLEKHF1 DYRK1A JAM3 DLL1 PGLYRP4 DOK4 HDAC4 AMIGO1 ZNF827 KIF24 MAPK3 ZNF512B WLS RIMKLB TRIM16 SENP3 HES1 FAM89A EBF1 SNTB1 ZNF322 ZNF821 SYNE2 WFS1 GSTA4 STRN3 CACFD1 CDK14 IFT140 SOX18 WHRN LRTOMT LARGE2 MYEF2 DDX11 L1CAM RARG GPSM1 SBK1 MAPK13 RNFT2 MANEAL SPAG16 LRRC75B SERPINE2 ZNF773 EHD2 FAAH2 SPECC1L RASSF6 ZSCAN30 TSTD3P SARDH NLGN4Y HPGD PITPNM2 ZNF507 ZNF595 BCL9 IFT122 CHAC1 LRRN1 TRIM59 LINGO3 NECAB1 ACAP3 C15orf40 UBE2QL1 MAST4 PIGA KLF12 TNPO2 DTX3 FBXO32 COQ10A ITGAV ALDH3B2 FOXO4 ADARB1 LMO7 ESPL1 ZNF577 GKAP1 FAM161A SMAD1 ADAMTSL2 PRR5 YES1 TLE2 ENTPD5 CCDC93 ABTB3 ZNF609 TP63 EPC2 TMEM38A ZNF568 PSMB11 TEX9 ZNF432 PDK1 MTSS1 IL7 APBA2 SLC37A3 FAM219A PPP1R16A TMEM106B TRIM74 CCDC34 CHRNA3 PANK1 HIC2 FSD1 IFT38 SLC38A6 TUBB4A ENO2 FAM229B FJX1 FGFR1
